Paper: PMC2917012
Gene lists read by software from the paper's tables and supplementary files (Rummagene). Names were converted to human gene symbols, whatever the organism studied; row order is not kept.

Column: bcr2568-S11.XLS-GEX_CGH_Significant__1B1885_txt-Additional_File_11_Significant_genes_from_global_correlation_analysis_between_gene_expression_and_aCGH_data
Caption: tumors in order to identify genes affected by gene dosage. First, genes in the **11**  Additional file 11Global correlation of mRNA expression and gene dosage in HER2-amplified breast cancer. An Excel table listing genes that are found significantly correlated between gene expression data and aCGH in HER2+ tumors using a global matching  Click here for file
Genes (2147): CGAS RND2 RPH3AL CDH1 KLHL22 EPHX1 GID4 CCDC186 BTF3 ESRP2 FKBP9 MOSPD3 JAK1 POFUT2 LASP1 PARS2 RNF130 ZNF331 MAN2A1 DUSP12 SCP2 PPM1G KHNYN CCNI PATJ NOL11 CYP4V2 ZNF174 KCTD2 GTPBP4 CDC6 PPT1 LMO4 RACK1 RHOV RHPN2 FKBP14 ERBIN RPL23 DCAF13 SLC19A2 IREB2 SLC26A6 SLC6A9 ZNF10 CST7 STYXL1 NF1 SPINT2 EEF1D MAP3K6 FRS2 PDHB DCUN1D5 GOPC MCAM AKAP7 QTRT1 VAV3 SUMO3 SIAH2 ARRDC2 SNN PAAF1 COMMD8 CPAP SLC22A17 PPP2R3A SQSTM1 HIRIP3 SSBP1 SUZ12 EEA1 CAST CTTN PODXL2 CCK POLD3 GFPT1 WDR48 SIN3B ARID3B NUP133 ALDH7A1 NAT14 CKB MEPCE SH3BP5 DDX5 EMB STX10 COX11 HLF WDR72 TESK1 IP6K2 IGSF10 CERS4 TBC1D4 DNAJB6 ZNF395 EIPR1 SLC75A1 TOP3A ZNF281 CDC42 TRIM35 SLC29A3 ASNS RRP36 NSL1 RPS6KA5 SPSB4 MED24 BCL9 DMAC2L NAT9 TAOK1 PRRG4 TLR2 PSMD12 XBP1 LRBA ATP9A CUX1 PAIP1 ZNF875 EPN2 ERCC8 CD8A MTMR11 GRB7 TBC1D7 RANBP6 FGL1 STX7 RAI1 PKIB PNISR NLE1 ANKRD40 ABLIM3 BCL7B KRT18 TAS2R41 HSDL1 GTF2B RBBP5 ZNF124 PPM1D EZR NUCB2 HDAC4 ARHGEF1 ENTR1 TBC1D31 SSH3 FLT3LG UQCRFS1 MATCAP2 EML4 SLC4A3 DCAF7 KCMF1 WNK1 MYO5A ADIPOQ BAG4 THUMPD2 FBXL14 GMFB ARID4B JPT1 TSPAN15 FMC1 ASCC3 USP20 GNPAT PSMB10 TNKS OPRD1 BCL2A1 LATS1 MOCS2 WDR27 SDF2 NLRC5 RCL1 FBLIM1 NSUN4 PRSS16 SDHA RAB3IP ADGRG1 COX7A2L WDR3 COL15A1 SUSD6 PISD SNCG CACNA1D NPHP1 EXTL2 ZDHHC3 FBXL6 NUP205 HTATIP2 CANX BICRA ATMIN ZNF24 RNF141 MT1F MTUS1 AKAP1 SSH2 PPP1R3B BCL2 PHB2 COG1 SNX6 TBC1D8 LITAF COQ6 PCMT1 NIN MPZL2 SERINC4 PLEKHF2 SLC26A11 PSME3 HID1 GNG12 KLK11 LTBR ALAD CAPN12 DSP EEF1A1 SPAG1 PIGO GRK3 TRAF6 DGKD BPNT2 ANO1 CTSH AP2A1 TXNDC15 NUBP1 PLXDC2 NUDT14 PML RAD51D MTMR2 TRIM46 HPCAL1 OSBPL10 SMYD4 TOMM7 CFAP298 GFUS ODF2 NUDT4 FECH PLEKHA5 XAB2 IRAK4 GLUL MPHOSPH6 FUCA2 SERTAD3 CDYL NELFCD SLC33A2 MXRA7 MRPL27 GUCY1A1 DGKA EXOSC6 ZNF558 NOD1 LMO7 CABYR DGLUCY MTERF2 ZNF195 P2RY2 MACROD2 PLEKHB1 IDI1 NOX4 TYW3 ZBTB18 CRNKL1 B9D1 UTP15 FAR1 PLA2G4F PPP2R2A TENT4A ARHGEF16 ME1 C4B FHOD1 MYO6 KLHL12 CGB7 MRPL48 HOXB4 PGD DCAF5 GNG11 POU6F1 LAPTM4A ADIPOR1 GRWD1 SLC38A1 USP47 ST6GALNAC6 NPRL2 SPRTN FANCF CCT4 NOC2L GNE TMSB10 SLC50A1 HNRNPDL FDXR HOOK1 DSN1 PACSIN3 DERL3 RFC3 PSMB3 SPAG9 PPP3CC EVL MTFR1L MRPL55 BDKRB2 BNIP1 CENPW MELK SUGP2 MYO7A SNF8 PPP1R13B IPO9 UBE2J1 RHBDF1 KRT23 DHCR7 TMEM165 IER3IP1 BID WDR6 DCK MAN1A1 FBXL20 LRATD2 MTAP PIGT INTS13 TP53RK PICALM RSL24D1 MTHFD2 RBM34 NIPAL2 SMPD2 LY6G6C MRPL34 CAVIN2 POLR3E CRIP2 COX17 CBR3 ABLIM1 NSMAF NPDC1 SP100 NBN FNTA DPH6 MALT1 CLNS1A PRKAG2 SUMO2 UQCC2 PAXBP1 SMARCD2 RNASE4 SLC12A3 CTNNA1 IKBKB SMYD3 ACOX1 AKR1B10 GM2A HDHD5 RYBP ATM IL16 CFLAR STAU2 PPP1R3D ARHGEF17 PPP3CA ALDH6A1 SCRN1 MESP1 IQCE FIG4 TAF2 ESD ACADM TTI2 SLC9D1 PDXP CAPN7 ZNF678 SORBS3 ZNF217 PRXL2A CDC73 ARFGEF1 ZNF468 RRP9 LPGAT1 ARRDC3 NPAS2 COPS5 ZDHHC24 ABCC5 GDAP1 BABAM1 OGFR SIPA1L3 DHCR24 IL17RB RARA ACAT2 RPL35A PSMG1 USP53 ETS1 TAF7 RIC8A FASTK ENPP1 PEX12 MYCT1 PTTG1 NDUFAF6 SLC2A4RG RAB5IF PIP4K2B PFKFB2 CHKA PINK1 CORO1A MIPEP ARPC1A AUTS2 NEK7 EML1 PUM2 OIT3 LRFN4 TIGD2 TOP2A RARG DCUN1D4 FKBP3 DEGS1 ENSA PSME4 LZTR1 CYP51A1 VWA8 STK3 CYC1 CDK4 DDX52 GNAI1 MSANTD4 UBFD1 SULT1A4 ZBTB7B ACBD3 PSMD3 BCAS2 PIK3C3 HNRNPAB MAST2 TM4SF1 AZIN1 HSPB2 MGAT1 DFFA ARV1 PHB1 NAB2 PIK3R2 TNFRSF6B DALRD3 CTH SELENOI LARP1B ALDH1A3 NUP42 MPC1 ZNF513 VTA1 SLC19A1 ASPSCR1 TARS2 HNRNPLL TMEM41A TYK2 PON2 MAML2 MAL2 DGKH LYPLA1 CREB3 ERBB2 VPS33B PFN2 SERPINB2 MCM4 NR1D1 P3H4 DCDC2 ZNF598 ME2 TACC3 NUCLEOLIN SGSH DNAH11 PSME2 ZNHIT6 HSPA1B IRF5 ZNF134 ARRB1 DENND2D LAMA5 FXYD3 NHSL3 MRPL52 HIC1 NOS3 TEF E2F1 MTFR2 RNF122 MIMS1 RPL7L1 ABCA5 MUC20 NKX2-2 ZMYND8 KCNMB4 MAP2K3 CD9 ZNF83 TPM2 RPS3 CHST14 SOX4 YTHDF1 MYO19 RGS2 FDFT1 SDC4 SUMF1 CALCB NDUFAF5 MAPK9 ZNF549 SOX7 TMEM268 FXR1 ERAL1 BYSL DNAJA1 PRSS8 ADA2 LGALS3BP GTPBP3 ACOX3 MUC1 F12 MED23 MRPL2 RUNDC1 MYH10 ATP5MC1 EXOC8 HK2 ZNF695 CEBPG CLDN12 MED9 PRPSAP2 ABCD3 KIAA0040 FANCL ENTREP3 CARHSP1 DPYSL2 COPE CAMSAP2 CNIH1 ANK1 PNLDC1 HIPK3 TRIM32 RASSF8 USP1 RSAD1 DCLK1 INKA2 RB1 C1QA CCDC18 MYO18A FBXL5 ZBTB16 EPB41L1 SYK MRPL33 BAIAP2L1 FMO5 SEC61A1 ABHD4 IFRD1 ARMC7 NDUFA2 GIPC1 MMD POLR1F CAV2 CIAO2B TAF5L FBXL4 GIMAP7 ARF1 EBAG9 THTPA MLH3 MMS19 C1orf74 RFFL MYO10 ABCG2 IL4R TMEM9 NDUFB6 PCYT2 NFS1 SIX1 OSBPL1A SCARA5 TMEM184B USE1 ZNF84 COX16 SELENBP1 DHX29 SLC15A1 SNX11 ODR4 RRM2 PCCB LPAR2 NEK1 RIGI GADL1 ZBTB10 WHR1 PTTG1IP GAA RPL38 PRRX2 BCAP29 TMEM65 CREB3L4 SMC4 PSMD8 MBOAT7 SUCO PANX1 COA6 ADAMTS14 IFT25 GRHL1 KRT19 HNRNPU ZNF830 CYTH3 RAD51C DCPS ZHX1 HECA CLDN4 KBTBD7 PDIA6 SYT12 MSI2 RGS3 PARVA NTAQ1 MDH2 GUSB ASTN2 MPC2 ARMC6 GGA1 IRX6 PTPN6 PRICKLE2 KIF16B ZFYVE9 PMP22 LAMB2 ETHE1 ADAM10 UBE2V2 STRADA ASH1L ATG7 SNRPB DCAF6 LLGL1 APMAP SH3BP1 TMEM147 TMEM38B PADI4 OSBPL11 CNOT10 ESRP1 GMNN NVL MAD2L1 ARFGEF3 HOMER3 JAZF1 PRRC2C SEMA4D FLVCR1 PSKH1 TC2N DLAT RNF25 TP53INP2 NAA15 MED1 CRIP1 MANSC1 SP2 SCAMP1 TACSTD2 SYNRG MLLT6 RPS29 PM20D2 JPH1 DPY19L3 MNS1 FAR2 JPT2 CENPL GIT1 RTCA CARMIL1 DNAJC30 RBM6 ADAMTSL3 OLFM4 KAT6A PRKCD PYROXD2 PCMTD1 GALNT11 DARS2 IRF2BP2 POP4 METTL25B COQ3 CRCP PIGU KDM5B PDCD6 DNAL4 PKIG STAT5A RNF216 TRPM4 EVC GNB1 MAP7 PHF10 ZNF7 LSM1 MIB1 SLC35E2B OTUD6B PCYOX1 ACER3 CLMN SCN3B RPP40 WBP1 UBA5 HM13 HES4 NCK2 TNFRSF10A MRTFB RAB25 CETN3 HOXB7 ZNF436 ZNF704 SLC1A4 PSMA7 DHX9 XYLT2 ALG8 MCM5 FSIP1 FHIP2B SLC51A SLC12A7 BLTP2 FZD4 VAT1 USF1 RAD54L ARHGAP5 CDK6 SCARA3 OSER1 RAD54B RAB27B DAPP1 RUSC1 TMEM8B WASHC5 ASPH CNTN1 ALDH9A1 PACC1 HMGCS1 PGM2L1 CLPB IMPA1 RSBN1 CXXC5 DHX32 TK1 SMARCA4 IRF2BPL POLR3D TRMT1 SCARB2 OMA1 MIMS2 ASF1A ARHGEF3 KIF5B KLHL5 NDUFAF4 PPP1R16A HMGCR SLC25A32 RABGEF1 CRYZ SGSM2 PPP1R14C AARS1 ASAP2 SP110 TCP11L1 UAP1 ATG4D NPC2 SRSF5 EFCAB11 POLR2K SLC35B1 APOL6 FBXO7 ARHGAP12 DSCC1 CAPN2 FGFR3 TM2D2 PIP4K2C ZNF580 CSRNP3 CREB5 EFHD2 COASY MPV17L2 TRIB3 CCDC7 OCIAD2 RMND1 TCIRG1 TTPAL ZNF496 AZGP1 IL6ST PRPF4 ZNF20 IGFBP3 ARHGEF2 TARBP1 CSTB IMPA2 SCCPDH KCTD11 POLG2 CCNE2 RRAS2 IFT27 SELENOW EFS LIMS1 MTCL2 DUSP16 MMP19 FLNB CLTC TCTA SLC5A3 DPM3 DCTD COMMD3 METTL4 RPN2 EBPL UEVLD MCM3AP PRR5 PDHX TOM1L2 PC DDX49 NLGN2 CLCN2 C21orf58 ZNF618 UBE2I NME7 NEDD4 RNMT WFS1 PTPRF AHCY ZNF346 POLR2I N4BP2L2 RBFA ZNF91 SLC25A37 MRPS23 RER1 CXCL10 ADAMTS6 POMGNT1 PYCR2 SPINT1 TMEM63A CRYAB HACL2 PECAM1 FZD6 SERPINB4 PARD6B REV1 URI1 KLF4 STARD3 VDAC3 MDN1 LSM3 SDC3 TRIT1 GTF2F2 ATP5MJ DHDDS DAAM2 OPLAH SRP68 RBM38 ADGRA3 ZNF230 APRT DOCK5 ABCC6 TAF4 ARPC5 KCTD3 RAB21 TRAF1 LAMTOR2 ARID5B ZNF524 TIPARP TBC1D19 PYGO2 CASP10 MT1M EIF3E RNF11 RBP5 VIRMA ZMYND19 ACTR10 ZC3H12A IFT54 ZNF219 PCDHA6 MON1B NAPSA ANKRD46 CALM1 GLRX TRIM41 SERTAD4 HIVEP1 SASH1 NUP54 DSC2 DYNC2I2 ADK MRPS12 CDK19 MRPL45 REC8 DUSP14 H3-3B VPS54 RCOR3 SUMF2 NSD2 CEBPD IGHMBP2 PSENEN PLPP5 PAPPA EIF1 ETFB ELOVL5 SCYL3 RPS6KA1 SMIM19 UBE2T HPS3 GOSR1 SLC27A1 PRC1 SEC14L1 NSG2 ARHGAP31 PCTP KYNU LNPEP MMP3 IMPDH2 MCPH1 MUTYH EXOSC5 HSPH1 POLR2J2 TGOLN2 MRPL58 HDAC2 SLC39A4 ERAP2 ACLY LTB4R PANK1 IPO5 EIF2B3 CPT1B GALNT2 DDR1 SPOP BLCAP SLC35B2 ZCCHC2 PPP1R1B FGD5 RNF217 NOSIP MFNG UCP2 FAM8A1 ETFDH CASC3 EPM2AIP1 INAVA AGFG1 CUL4A TSEN15 STARD10 MAN2C1 RAB3D IL23A NLK MAP3K3 PAX8 NOL7 CUEDC1 YBX3 UCKL1 DPAGT1 CEP43 GRTP1 TMEM64 THRA NOVA1 GALNT18 CTPS1 ACP6 PYGB LRRC8B ABCC3 WDR41 GGPS1 PPIB MT1B GTF3C5 ZMYM5 MYH14 YEATS4 CPNE1 CLU TTC8 ZNF652 NCOA7 CXCL9 TFAP2A TUBE1 HLCS ZNF222 TRIM47 CDCA3 SLC29A1 CDC42EP3 LGR4 PSMD11 LUC7L3 PIP4K2A MTF2 CDCA7L CD164 CPAMD8 AGA RAE1 ITCH HBS1L CD1D TRIM58 MNAT1 SIL1 BLMH AHR KDR DYRK4 TOMM34 DOK2 LTAP1 AIG1 GAS2L3 ZNF550 MTFP1 SLC25A29 NEK2 CASP4 ORMDL3 STOML2 ENTPD5 TBC1D14 RASD1 MPZL1 MBIP TEFM CPSF6 FGF14 B3GALNT1 SAPCD2 ASPM GLIPR1 TSKU PLOD2 DSG2 UACA GNB2 MRPS28 DYRK2 ELOB NME1 DECR1 ABHD11 TFB2M PPP1R15A MICU1 LRIG1 INVS AGPAT2 TOMM40L ZBED3 VRK1 NEK3 TAB2 ZZZ3 ANXA5 LGALS3 MRPL14 SH3YL1 HOXB2 TIMELESS DPH2 ZMYM1 PTDSS1 ACTR6 NFKBIA WIPF2 SEC63 CDC40 HPS5 SMPDL3A PLPP2 TAOK2 ATAD2 ARHGEF10 TOB1 CDK5RAP3 GATAD2B ACACA GPR161 GSTT1 TARS1 PCNA THUMPD3 GNA13 MAGI1 MRPS35 ARFGAP1 BIVM TM9SF2 APPBP2 ELOVL1 CCT2 DENND1B PXN CAD AGRN MR1 HEBP1 SHC1 APH1A SACS TTC12 TRAF7 MRPL38 LRRC42 DHX58 MRPS25 PER3 SUSD2 ECT2 WDR26 POLR3A TEX9 SLC35C1 NME4 KDM4A IFITM2 BCLAF1 EXOC7 FOXJ3 DLG5 LTB4R2 NOTCH3 SH3GLB2 SAV1 LHX1 ANKRD13B TBC1D15 CAMLG SAMD10 LIMK2 SOX12 DNM3 CNST CDC42BPA CSE1L CISH SUPT3H NEIL2 KRT15 PATZ1 ARHGEF10L RPS21 VPS45 JCHAIN TXNL4A DHX35 ADAM28 SLC17A9 FKBP4 PAK4 KMT2C EMP2 GPR160 SAP18 DNAJC1 GCDH TSNAX BATF TULP4 STBD1 VPS25 CYB561 ID4 IVD LIN7A GNAQ NR2F6 MTARC2 ZDHHC23 GAB2 ZNF692 HILPDA BCL2L2 SKA2 ZNF691 CTIF KIF22 PHIP OS9 PHLDB1 ZBTB46 PROSER2 PCNP SMARCE1 SLC41A1 BRD3 PCMTD2 GALNT12 EDN1 TINCR MRM3 GAS7 PNPO HSPA14 MXD4 ABCF3 ACP2 ITPK1 G3BP2 GGNBP2 KANK1 GCC2 UBE2L6 KCNK15 PEMT SOCS3 AGFG2 ATAD5 DGAT2 CEBPB CEACAM5 DCTN6 KIF13B ADSS2 ATP6V1H RNF135 ARG2 PREP SMCR8 MRPL13 GRB2 EMC9 ITGB3BP USP54 DDX42 LDHA SPTBN2 DHRS3 THPO HOXB3 CYCS TPGS2 DCHS1 GEMIN5 MYD88 CEBPZ TTC7B SLC44A2 ZBTB2 MCM7 RALGDS FLAD1 TLE5 EDN2 MYO1D KLK5 ANXA6 SKIC3 RDH13 AACS TLK2 ENAH RMDN1 RAB11FIP1 WSB1 AKAP10 NUDCD1 SDCBP EIF3H COA7 EIF2AK2 UBTD1 TLR1 GBP1 ZNF304 CDC42EP4 AHI1 IRX2 STRIP2 CCNG2 IFI35 MRPL37 UCHL3 FCHSD2 SYNGR3 HERPUD1 DNAJC15 CCT3 CCDC15 SUPT6H WWTR1 CFAP44 ANKRD27 ALDH1B1 ARHGAP19 HARS2 UQCC1 BTG1 PLGRKT SLC35A3 NFIA AMT ZNF226 ADAM15 SAA1 GALK1 ECM1 MLF1 PTK2B TAPBPL USP38 ADD3 MSRB2 GDNF MACROH2A2 OAS2 IARS2 MCM3 LHCGR CPT1A GSTM3 TDRP LCMT1 COLGALT1 MT2A RIDA VNN2 SSR3 PIGK MRPS31 COMT RSPO4 ACADVL ARVCF MET PCGF2 RRP1B TMEM70 PSEN1 RNPEP PHLPP2 HECTD2 JADE2 SIGMAR1 ARAP1 EYA2 HOOK2 RHOT1 UBE2C CSPP1 PFKL TSPYL1 MLLT3 GPD1L RPP25L BET1 CLSTN1 ARFGAP2 DERL1 CNOT2 SAP30 LETM1 VPS28 SRSF1 TCIM NFX1 GTF3C1 PIK3R5 STAT6 SHTN1 LRP10 SYNPO2 ENOSF1 HAUS1 NDUFA8 SPG7 MAN2A2 MYNN DYRK3 F11R GSDMD AMOTL1 GTF2I DLX4 TMEM131L ZNF140 DIMT1 SENP2 TRIM23 KLHDC4 LPXN GPAA1 UNC119 FAM20B SULT1A1 PDK2 PLD3 INHBB MYO1E TNXB EPN3 DPM1 RPS6KB1 PRXL2B MRPL24 ZNF526 SNRPF PSMC5 AP3S1 CHD1L TMEM62 HOXB6 RPL5 ADM ARHGAP35 ELL2 ZP3 CD4 HHAT KLHL21 CLCN6 PRKAR1A CYP1A1 UFC1 DNAJA2 SEPHS2 LGTN CDK10 FGFR2 ATP7B HNRNPA2B1 NBR1 DBH XPO5 STAT5B CORO6 PBX1 UBN1 UHMK1 TADA2A MAP4K3 TMEM243 SERBP1 CCNE1 IER5L PARP2 NRN1 FBXO5 RSF1 UBC LDLRAD4 E2F5 FLOT2 TUBD1 LIF NRAS PPAT SLC2A1 GALNT7 ATP6V1C1 RANBP9 DTNBP1 CENPB KIF13A SLC6A4 HYI UBL3 EGFR JARID2 PRPSAP1 IRAG1 ZMIZ1 TERF2 RCHY1 EHMT1 AMOTL2 USP32 NUP214 RAB5C PTPRK VMP1 TRMT2A GSDMB ECE1 CPT1C SENP6 TMEM208 GATM SIRT7 RALGPS2 AP1M2 KRT10 ALDOA SERINC1 TRIM37 NUP155 TOMM70 TATDN1 POLDIP2 MRE11 IRF1 EVPL C8orf76 CANT1 PLOD3 PSMD7 RAD1 COTL1 HPN NMI HDAC5 CALD1 TPD52L1 TUT4 VAMP5 NIBAN2 PUM3 ITGAM ALG6 KCNK6 FGF12 NCOA2 PGAM1 CPD CPT2 CTU1 NAMPT C1orf115 ADGRG6 KCTD13 CCNC LCLAT1 MTERF3 NNT UROS CDK7 MYCN MXD3 OR4X1 SLIRP FLII SCRN3 DCXR LARP1 ZKSCAN1 STAR NENF SLC25A13 YWHAQ PEX6 NELFA GSC VMA12 RAB33B NR2C1 WDFY2 EFNA1 DNMT3B SRI FADD GSS SULT2B1 BDP1 PCK2 RAB18 LRRC14 RTF2 CYB5R2 TMEM53 UTP11 TSPYL4 TRIM65 CTBP2 PHYH SPAG5 RANGRF PINX1 MRM2 ANLN TTC5 NUP93 SENP7 GOLPH3L PRORP GPATCH4 DNAJB12 NUDT21 TBCE SAP30L METAP2 CHML FBXO25 HENMT1 CHD7 BCCIP KLHDC9 TMEM14C GNL3 PNMA1 NTPCR ALG14 EFNA5 TEP1 MYADM PVR POLR1D DTX3L LTF HOXA13 HOOK3 ZNHIT3 CWC15 KPNB1 SERTAD1 FGFR1 PDE8B CRYZL1 IRF8 PRKCH HDHD3 FNBP1L CCND1 APOL2 MAPK6 TUFT1 NEK4 NADK TRIM28 FOXJ1 BLOC1S3 SLC35F2 ERBB3 CD79A FBL ATP8B1 TBCB ARHGDIB C3 RAB11FIP4 ADCY7 TP53BP2 SLC16A6 BRAF BAIAP2 ABTB2 SEMA4B YPEL2 EMC8 FGG KCNK1 SOD2 PAX9 SYT17 NOG SLC22A5 LRP5 AXIN1 THAP1 DBI EPHX2 IQCB1 ANKRD11 FTSJ3 SAA2 PSMA6 FN3KRP EPCAM RFXANK BROX AASDH QPCTL MIEN1 FAM171A1 LONRF1 DDX41 MGST3 TRIM29 RB1CC1 KLF5 LRCH3 MXD1 AASDHPPT ZNF211 LRRC41 TTI1 EXO5 RNF213 MRPL11 ACAD8 ZNF229 AIF1L AKNA FCGRT KRTCAP2 ZNF419 STEAP4 CNN3 ATP6V0B ACOT8 PRSS23 NME3 TKT TAF1A ABCB10 DCPH1 CYTH1 PDE8A PEX11B CPEB3 CITED4 SNCB RNF19A ZNF32 NUDT16L1 CBX1 ZFTRAF1 OAT COPS3 ARHGAP28 C3orf18 COQ8A GGH GOLGA7 LACTB2 IDH2 SMYD2 GGCT RNF139 UVSSA PRDX2 MXI1 GNAI3 AATF SOX10 CDK8 TRAF2 SMURF1 MTMR4 VWF NIPSNAP3A TNFAIP1 PTBP2 CA8 PGM1 PPIF NEK8 LMNA ZDHHC21 SRCIN1 FIRRM SLC25A16 CFAP70 F3 CD69 EXO1 CWF19L2 IL10RA CCNB1IP1 MRPS26 GCNT1 TRUB1 MTR SUN1 GDPD5 RUFY1 DHX40 E2F8 UIMC1 SULT4A1 RPL22 ITGB4 ZDHHC13 PHF12 C1orf21 CREB3L2 LDHB PTPA AP3M2 NRIP1 NT5C2 PARP1 TSPOAP1 PPP1R9B PMF1 ZBTB41 HEBP2 SERPINE1 NDRG3 ARK2N ST3GAL1 SHMT2 TSPAN4 SS18L1 PSME1 SELENOS CLDN3 DENND2B HINT1 ARPC1B IDH1 ACVR2A CLEC7A SRXN1 BIRC3 RPL17 TRUB2 PAICS NAXE DDT DPCD BCAS3 ADGRF4 GTF2H2 KRT14 KLF12 LSM5 TCFL5 FAM174A PLAA POLB CEP44 RPRD1B MOCOS PSIP1 ZNF207 COMMD9 RPA3 CWC27 CAND1 MLPH CCT7 GALT PLK2 FANCG ADIPOR2 ROMO1 NANS TDRKH RNF175 KRT17 MRPS7 GABBR1 ZNF350 FBXO28 TMX3 RPL31 C1S ENO1 HDDC2 SOX1 TRIM52 WASF1 UBAP2 TCEA1 MRPS21 CDK3 CHST3 HELZ2 WWP1 MOAP1 CCSAP TYW2 POLR1B ERO1B DUSP23 PIGS IER2 ZMPSTE24 OR56B1 MED30 KLHL11 ZMAT5 ALDH3A2 POLR2F ASH2L EMILIN2 IFNGR1 MT1H DDHD2 PPFIA1 CLN8 PAK1 SOCS7 SCYL2 TRPV2 LSM4 MPP7 MYLIP VAPB POMZP3 CSF1R DOCK6 RABGGTB SKP2 NAT1 GPI EGR3 ITGA3 SND1 RAB40B LAMA3 PCDH20 PAM FAM110A TEX264 PGAP3 PFDN2 SYCP2 NIPSNAP1 TUBG2 TNRC6C CSRP2 SLC18B1 ASAH1 ARHGAP32 OPA1 PLEKHA4 MCM8 AHNAK BLVRB IFT20 SRPK1 EMID1 CHD1 MGAT4B OR5AC2 DCLRE1B CAB39L BRIP1 SASS6 HDDC3 CERS2 ORC1 TTK RNF115 NCAPH NHERF1 CPNE3 MAPKAPK3 RBPMS TBR1 RO60 CUL2 MRPL30 CFAP251 TGDS CKS1B ACOT13 ACY1 MAP2K6 TAF12 COX20 UTP4 DEPTOR NMRK1 ZCCHC3 MYO5C SUN2 TTC3 TRIM11 WASL FDPS ACSS2 TOR1AIP2 ASAP3 FH ANKRD28 TIMM50 FYCO1 DESI2 NDOR1 ADRA1D PKP2 IGFBP4 AHCTF1 DGKE ZNF703 OR2Z1 TP53INP1 RAB24 GSTZ1 GFM2 DOCK9 TUSC3 MRGBP
